Paper: PMC6805541
Source: Rummagene, which extracts columns of genes from supplementary tables. Genes are given as human symbols even where the study used another organism, and not in the table's order.

Column: 13148_2019_Article_740.nxml--Gene_annotation
Caption: Of the 5**3**  Results of DNA methylation and gene expression for the genes in which CpG sites were associated with the emergence of dimensional psychopathologyCpG annotationRASGRP1BCL11A3,170,440ST13P4C7orf50WWP1UBE3CRB1CC1PUM1SMC3RPS24RPS6KB1KMT2EFAM217BNINHNRNPM
Genes (15): SELE, OCA2, DIP2C, C7, ASB4, PPP2R2D, TMEM190, HDDC2, ART3, DYNC2I1, SLC22A9, PRL, SCAND3, PNMA8B, GDF9

Column: 13148_2019_740_MOESM2_ESM.xlsx-Table_S2-Unnamed_6
Caption: and included covariates for batch effects. The top-ranked DMPs were annotated to MEIOB (cg14976596), ANO**2**  Additional file 2: Table S2. The 100 top-ranked differentially methylated CpGs associated with dimensional psychopathology using all the CpG sites of the EPIC array and included covariates for batch effects. Table S3. The differentially methylated CpGs associated with chronological age in the Philadelphia Neurodevelopmental Cohort (PNC). Table S4. The differentially methylated CpGs (DMPs) associated with the emergence of dimensional psychopathology using batch effects as covariates. Table S5. Overview of significant results from the enrichment analysis obtained using all genes for which the DMPs/DMRs were mapped to or near to the genes. Table S6. Statistics, beta fold change and adjusted p-values for the 663 differentially methylated CpGs (DMPs) associated with the emergence of dimensional psychopathology using batch effects and medication as covariates. Table S7. Gene expression results of genes for which the DMPs were mapped to or near to the genes. Table S8. DNA methylation correlation between brain and blood for DMPs mapped or near to differentially expressed genes. Correlation results are from IMAGE-CpG (Braun, P et al., 2019). Table S9. Information about correlations between: a) the variation of the DNA methylation of the differentially methylated positions (ΔDNAm) and the variation of the expression of genes that were differentially expressed in whole blood (ΔmRNA); b) the variation of the total score of CBCL (ΔCBCL) and ΔDNAm; and c) ΔCBCL and ΔmRNA. The variations were calculated subtracting wave 1 (W1) values from wave 0 (W0) values. Table S10. Differentially methylated regions from DMRCate analysis. Table S11. Gene expression results of genes for which the DMRs were mapped to or near to the genes. Table S12. DNA methytion correlation between brain and blood for CpG site from DMRs mapped or near to differentially expressed genes. Correlation results are from IMAGE-CpG (Braun, P et al., 2019)
Genes (60): RAB10, ETV5, NTRK3, NRXN3, DHX8, FAM169A, CLEC12A, CHST3, ANO2, PKN2, ZDHHC21, FLYWCH1, OR13C3, VN1R2, LRRC49, RIPOR2, TMEM67, KANSL1L, CAPRIN2, KCNAB3, STK39, FNDC3B, NRP1, PLXNC1, CDIN1, DIPK2A, EPHA4, ABHD10, FAM20B, DLGAP1, FBXO28, API5, HEYL, FBXL16, A2M, PCID2, FGF12, GTF3C3, PRPSAP2, NUP93, FH, CATSPERE, VANGL1, IL15RA, ZRANB3, FRMD4B, EPB41L3, COTL1, VPS35, CUTC, ADAMTS20, PDPR, LIPC, MEIOB, OXSR1, ZNF438, PAWR, MED17, ARHGEF28, CENPP

Column: 13148_2019_740_MOESM2_ESM.xlsx-Table_S3-Unnamed_6
Genes (349): SYNGR3, GPR78, RAB3IP, PRKCQ, VWA7, SHANK2, HPGD, DNMT3A, SCN1B, IGF1R, HMX2, KCNJ8, DBX1, SH2D4B, ARHGEF25, TSC2, HMSD, IGF2BP3, SLC12A5, CARD14, SHISA6, ERRFI1, CCDC102B, CRLF1, NOTCH4, HOXA2, TTC22, ZMYND15, KCNAB3, PRICKLE2, UNKL, CD14, ARHGEF16, FAM171A2, FGF17, SH2B2, MAB21L4, SPTSSB, ZNF528, PRR16, SIGLEC10, TCF21, NRIP3, ABHD16A, NXN, C1orf74, PTPRS, LIMCH1, RPTOR, GREM1, SPATA20, ABCC1, CCNO, ZFYVE21, SLC6A19, GRTP1, HNMT, IP6K1, PLXND1, HECW1, LAG3, SKAP1, FOXI2, CCDC85C, NFIX, ALX3, CCNI2, VSX2, PDE2A, AGAP1, SCN10A, BMP3, RGS20, PSD3, SDS, TBCD, HTR2A, LHX5, LHX8, CHST3, PNMA8B, FHL2, FOXD3, ZSCAN2, ANK1, RNASEH2B, TMEM178A, SLC22A4, HIF3A, ILDR2, TEX264, ITGA2B, ZNF608, ANKRD11, AHRR, MOB3A, CES4A, ZIC1, PRRT1, GRIK5, DRD2, ESPN, PLEKHA5, SERTAD2, ARHGAP22, SYNGR1, ITIH3, PEAR1, PENK, ICAM5, TTBK2, OSBPL5, CDK20, CORO1B, ARHGEF4, HOXD9, MCF2L, SOX10, CTNND2, ADGRG1, ABCC4, SLC2A9, HPCAL4, PITPNM1, SOX17, NKX2-4, CABP7, LRFN1, OTP, HOXB7, KCNG3, EHD1, HEYL, GJC1, CAMK2N1, ESRRB, CAMKMT, NTF3, PRR4, CIART, MEIS2, SLC9A1, GRM2, NR2E1, CCDC184, SRRM3, TENM2, ZNRF2, ZNF233, PRLHR, STARD4, B4GALNT3, PAX7, KRT35, FABP6, IGSF9B, STMN2, OR51E2, TOR4A, ALDH4A1, LMTK3, ST8SIA1, CDC42BPB, GAK, SHANK3, ZMAT4, RHOU, ZIC4, SPTA1, EPHX3, ACACA, DLX1, GABRA1, CPEB3, UCN, RPS6KA4, LRRC74A, COXFA4L2, ESR1, DSP, SGF29, SEMA3B, CSRP3, SLC6A3, NRP1, SARM1, RAX, MTCL3, WHAMM, RAB36, SND1, GPR25, GALNT2, DAB2IP, PROX1, MBP, GPR176, ASAP2, LURAP1L, WNK4, CALB1, IGSF21, BMP4, ADRB1, IRS2, NEUROD2, CCDC88C, CPLX2, CLYBL, NHSL1, LPIN3, FSTL4, GLIS3, ALDH1A2, SOX18, TTC14, SOX1, TGFB1I1, GDF11, FAM13A, OR2B6, ADGRA1, CIMAP3, ACOT7, DMRT1, CAMTA1, FMOD, CHRNB4, PLCD4, SLC6A4, TMEM132D, CALN1, FUZ, ZEB2, VAT1L, PLIN4, MASP1, CD274, KCTD1, TRAPPC5, F5, MPP2, CD59, KIF21A, NXPH1, DYSF, DHX8, BMP7, JAKMIP1, ADCY5, LRATD1, EHD4, PAPPA, MAFF, FBLN2, GRIK3, DND1, FBXL18, LDB2, DENND3, UPP1, CD207, ZFPM2, SP8, WLS, HSPA2, ZFAND4, POU3F1, LGR6, BSX, WNT1, PAX6, FAT3, CPED1, KLHDC4, BSN, CFAP300, AIFM3, GDNF, SP9, EVI5L, TJP2, HLA-DPB1, CHRM3, PKNOX2, NEFM, SELENOM, PI16, ZNF578, ZYG11A, IL17REL, IL20RB, SIM1, TRAK2, IMMP2L, MECOM, COL1A2, SLC35H1, SETD1B, CTSF, MGP, EFEMP1, APOL1, ZBTB46, MMP15, VWA5B1, TBR1, ZNF385D, DNER, LDLRAD3, STXBP5L, PRDM16, CEP15, COL1A1, LHFPL4, SASH1, FOXD1, FCMR, RAD51AP2, PITX2, PRDM14, ATXN1, ADAMTS6, ENTREP2, DNAJC6, DDO, SRRM4, SLC6A18, CIDEA, GJB4, POU3F3, FHL5, TRIL, PRDM10, ELOVL2, OBSCN, CAVIN3, SGCD, SPMIP8, IGSF11, GLI3, HSPB6, TRAF3IP2, BARHL2, NHLRC1, ITPKA, SLC12A9, CADPS2, KIF5C

Column: 13148_2019_740_MOESM2_ESM.xlsx-Table_S4-Unnamed_6; 13148_2019_740_MOESM2_ESM.xlsx-Table_S6-Unnamed_6
Genes (422): MRPL33, PURG, TC2N, PDE7B, TM9SF3, TRAF5, PAX3, NPTN, MAGI3, CEP128, UVRAG, TAF11, SRSF3, TSC1, SOX5, C7, ZNF211, GPHN, MTFMT, FAM13C, ZNF655, RERE, SKA1, FOXK1, CACNA1A, PRPS1L1, GET4, PCCA, ZNF507, GRID2, WASHC3, PCLO, CALCR, IGFL2, PKIA, JARID2, ZNF429, MDN1, HAPLN1, MTUS1, INPP5A, TTN, RPS24, COQ8B, METTL6, MOCS1, ZNF215, USP24, WASL, ABHD17A, CD55, CEP164, FGF12, VN1R2, ADAMTS8, WWOX, RB1CC1, GNAL, PDZRN4, TSPAN12, SMCO1, MAP3K3, PDLIM1, NXPE4, RAP2A, KMT2E, ST8SIA4, RBM24, SEMA3C, FOXJ2, DPT, ARL1, SRSF12, ZNF221, TMEM116, EFEMP1, SPRY2, ZEB2, GPRIN3, FRAS1, DNAH5, TRERF1, ENAH, AFDN, FILIP1, FAM217B, FBXL16, BTBD10, COL4A1, IGSF3, OR11G2, CXCL13, SYNGAP1, PDE10A, IGF1R, THEMIS, RPE, CARD11, DIP2B, CEP70, ANO2, EMB, VPS13D, PARVB, PDGFC, XPO4, ITPR2, LONRF1, ZSCAN5A, VEGFC, TRIO, ZBTB16, WDR27, MYOM2, NEB, LGALS7B, ST13, SUGCT, GAPVD1, GRIA4, CBFA2T2, FANCC, COA1, KCTD12, SEPSECS, MRGBP, VANGL1, C7orf57, CORO2B, ITGA1, CACHD1, ANO6, TPO, ZNF536, ABI3BP, NUDT6, SAAL1, ARL15, NID1, NCF2, ART3, SOS1, GOLGA4, FAM169A, RALA, BST1, KLF4, SLITRK3, TES, CASP4, GXYLT1, STEAP2, DNAJB6, ZNF610, DPP4, AKR1C4, TMEM102, ZBTB20, NOL10, PDP2, SIX3, FHIP2A, VPS41, LAMB1, CCDC172, KLHL31, PARD3, UST, TRMT44, ZCCHC7, EML6, QTGAL, GPR15, HMOX2, SETD3, ACP4, ASCC3, NTRK3, PPP3CA, CEP76, WWP1, AK8, FLYWCH1, KBTBD2, RNF150, LHX1, DSTN, ERC2, MOG, TBC1D4, YPEL5, PHACTR1, FBXL7, APOM, LRRC57, FBXW7, PASK, CDH18, GAB2, CARNS1, WWTR1, DOCK4, SMC3, ABL2, ATP9B, ADAD1, CCDC186, RAB3GAP2, KIF21A, PLEKHA5, COQ7, ASAP1, MLLT10, ETFA, CCDC88A, TBL2, ARLN, KLHL14, ACBD5, CLDN11, RBMS1, EEF1E1, COL28A1, ATP8A2, HNRNPM, NAALADL2, TRIM2, WDR5, MEIS1, CHLSN, PYM1, FAF1, EPS8, CACNA2D1, CALD1, GATA6, CALU, CCND1, MCC, ADAM12, GALNT2, TRIM27, MAPK14, CACNA2D3, DLGAP1, EIF4E3, KCTD18, DAAM2, RAB12, TSBP1, MTMR2, FAM178B, ACVR2A, NIN, TRIP11, ATP13A3, PARD3B, BHMT, LAMA2, UBLCP1, RAB3C, KLHDC1, DDX5, DYNLT5, EFNA5, BCL11A, CABP7, RDH14, EXOC4, TAP2, CDCA4, ATL1, PHF14, PPP2R2B, PKNOX1, PLXNC1, GPR137C, PRKN, DNM1L, ZDHHC21, PDE1A, C1orf21, RARA, CHD8, FBXO32, TBCD, DORIP1, NF1, PNLIP, DDAH1, TRPM4, CDH26, RAD21, SLC67A1, ELMO1, SMOC2, NAPEPLD, CFAP251, ZNF391, HRNR, EGFR, PPP4R2, FANCM, BICD1, RAB28, KCNMB3, DIP2C, CPQ, RNLS, ROR1, KCNAB1, ARMC2, ESR1, SLC17A4, DOP1B, LCA5L, TCERG1L, MBD1, ASH1L, ZNF718, TGFBRAP1, FBXO8, ARG1, PBX1, PDZD7, KRT12, EXT1, DCP1B, SRI, GNG12, STOX2, LRRFIP2, CDK15, RASSF3, STIM2, TMPO, GIMAP1, TPP2, DIPK2A, SYNE2, WDFY3, SPG11, SETD7, GRM1, PUM1, ZNF438, LRIT3, GXYLT2, HTR4, SLC17A3, RND3, MRPS9, TRIM72, NRXN3, CYP26B1, PTPRC, CLEC12A, KANSL1L, PHACTR3, DHX16, VGLL2, C2orf42, DEPDC4, SGK1, HMGA2, MGMT, NSD1, ANKRD17, RASGRP1, NSMCE2, EXTL3, USP44, ZNF326, RASSF8, MAN1A2, ANK3, PRKG1, LAMB4, MECOM, CIT, UBE3C, SPTB, HHAT, DPEP1, WDR36, FNDC3B, JAM3, OTUD4, LAMC1, OGFOD3, DMXL2, ANKRD44, OSBPL11, LPP, RPP38, FURIN, DUSP11, ATP5MC3, RHOBTB1, TSPAN3, DNAJC1, EXOC5, LRP1B, MSI2, DLG2, KLHL41, CNGA1, ZNF583, TOX, ZNF652, EYA4, ZNF563, KIFC1, ANKEF1, AURKC, EZH2, SSR2, ADCY1, DLG4, YAF2, PIF1, EIPR1

Column: 13148_2019_740_MOESM2_ESM.xlsx-Table_S7-Unnamed_6
Genes (102): CHLSN, WWP1, RPS6KB1, RAB3GAP2, SSR2, TSC1, CARD11, UBE3C, DUSP11, NOL10, ANO6, RPS24, KCTD12, CD55, PASK, DIP2B, UVRAG, ST8SIA4, CPQ, DHX16, MGMT, COA1, FAM217B, SLC67A1, ACP4, DSTN, UBLCP1, MRGBP, JARID2, DDX5, EIF4E3, PPP2R2B, UNC50, ETFA, FOXK1, RERE, LRRFIP2, EXTL3, FHIP2A, KMT2E, FNDC3B, ABHD14A, RAB12, CASP4, BST1, GAB2, PARVB, TMED7, RDH14, NCF2, RASGRP1, RB1CC1, PKNOX1, GAPVD1, C2orf42, GIMAP1, RARA, EIPR1, ZBTB20, MAP3K3, BTBD10, PDLIM1, USP24, ASAP1, SPG11, VPS41, DOP1B, RALA, ZCCHC7, RAD21, OGFOD1, COA5, HNRNPM, TRAF5, KBTBD2, ZNF652, SYNE2, CHD8, FURIN, TSPAN3, PUM1, YPEL5, SGK1, CLEC12A, FOXJ2, SETD3, NPTN, TBCD, MRPL33, FBXW7, SMC3, WASHC3, LPP, EXOC4, RBMS1, XPO4, BCL11A, TAP2, ZEB2, TM9SF3, ELMO1, NIN

Column: 13148_2019_740_MOESM2_ESM.xlsx-Table_S8-Unnamed_9
Genes (14): FAM217B, NIN, BCL11A, RPS24, UBE3C, RPS6KB1, CHLSN, KMT2E, RASGRP1, HNRNPM, SMC3, WWP1, RB1CC1, PUM1

Column: 13148_2019_740_MOESM2_ESM.xlsx-Table_S9-Unnamed_1
Genes (13): RASGRP1, RB1CC1, CHLSN, RPS6KB1, NIN, PUM1, BCL11A, FAM217B, KMT2E, RPS24, HNRNPM, UBE3C, SMC3

Column: 13148_2019_740_MOESM2_ESM.xlsx-Table_S10-Table_S10_Differentially_methylated_regions_from_DMRCate_analysis_Probe_location_and_gene_annotation_are_taken_from_Illumina_reference_files
Genes (59): TAAR6, TMEM190, TRPM4, SELE, OCA2, ART3, PRL, HOXA3, FAM50B, TRIM39, DIP2C, TRIM27, DYNC2I1, FAT1, HLA-E, ASB4, FN1, MOG, SMOC2, ZNF221, DIRAS3, ZNF532, ESR1, BRAF, COX7B2, COL4A1, TRIM31, MTMR2, TES, FBXL16, TRIM26, TAP2, SYNGAP1, BPTF, QTGAL, PNMA8B, GALNT2, GNAS, STOX2, IL20RA, CARD11, HDDC2, SLC22A9, GDF9, VARS2, SPATS2L, TCIRG1, OR5V1, PARVB, TCERG1L, PPP2R2D, C7, MOCS1, OLIG3, VPS52, SCAND3, PHACTR1, ASCL2, PDE10A

Column: 13148_2019_740_MOESM2_ESM.xlsx-Table_S11-Unnamed_6
Genes (13): PPP2R2D, HLA-E, CARD11, VARS2, HDDC2, PARVB, TRIM26, VPS52, ASCL2, TAP2, TRIM39, TCIRG1, RPS6KB1
